Paper: PMC7660100
Gene lists read by software from the paper's tables and supplementary files (Rummagene). Names were converted to human gene symbols, whatever the organism studied; row order is not kept.

Column: ijms-21-07842.nxml--Enzyme
Caption: is subject to different post-translational modifications (PTMs), including phosphorylation, ubiquitylation, acetylation, glutamylation, and sumoylation (**Table 1**)  The cGAS post-translational modification (PTM) sites and their relative rolesAKTCDK1BLKPP1PPP6CKAT5HDAC3TTLL6TTLL4CCP5CCP6RNF185TRIM56TRIM41USP14USP27XTRIM38SENP2SENP7Caspase 9Caspase 3/7Caspase 1Caspase 3
Genes (18): AGBL4, AGBL5, AKT1, BLK, CDK1, HDAC3, KAT5, PPP6C, RNF185, SENP2, SENP7, TRIM38, TRIM41, TRIM56, TTLL4, TTLL6, USP14, USP27X
